Source: Rummagene, which extracts columns of genes from supplementary tables. Genes are given as human symbols even where the study used another organism, and not in the table's order.

Genes (1000): A2ML1, A4GALT, AAMDC, AASDH, ABCA5, ABCD3, ABCD4, ABCG1, ABL2, ABLIM3, ACBD5, ACIN1, ACTG2, ACTN1, ADAT1, ADD1, ADGRF4, ADGRV1, ADM2, ADRB2, ADTRP, AFAP1L1, AFDN, AGAP1, AGPAT3, AGPS, AHNAK, AHNAK2, AJUBA, AK2, AKAP6, AKIP1, ALDH1A2, ALOX15B, ALOXE3, ALS2CL, AMIGO2, AMOTL2, AMPD2, AMZ1, ANK3, ANKDD1A, ANKRD17, ANKRD26, ANKRD33B, ANKUB1, ANO4, ANXA1, ANXA2, ANXA3, ANXA8, ANXA8L1, ANXA9, AP3B1, APC2, APCDD1, APOE, AREG, ARF4, ARHGAP23, ARHGAP29, ARHGEF3, ARHGEF4, ARID3B, ARL14EP, ARL4A, ARL6IP4, ARL8B, ARMC10, ARRDC1, ASAP2, ASH1L, ASXL1, ATF3, ATG9B, ATL1, ATOSB, ATP12A, ATP2B4, ATP2C1, ATP6V0D1, ATP9B, ATXN2, AZI2, B4GALT4, BAIAP2L1, BASP1, BAZ2B, BCAR3, BCAS3, BCAT1, BCL2L13, BCL9L, BDP1, BECN1, BIRC3, BNC1, BNIPL, BOK, BOLA2B, BPTF, BRMS1, BTBD3, BTC, BTRC, BYSL, BZW1, C11orf96, C12orf56, C17orf100, C19orf33, C1orf116, C6orf132, C6orf15, C7orf57, CACNA2D1, CALB1, CALML5, CAMK2B, CAMK2N1, CAP1, CAP2, CAPG, CAPN2, CAPNS1, CAPRIN1, CARD10, CAST, CAV1, CAV2, CCDC117, CCDC12, CCDC68, CCDC77, CCDC80, CCDC91, CCN2, CCN5, CCNA1, CCNB2, CCND1, CCZ1, CD24, CD44, CD55, CD59, CD86, CDA, CDC27, CDC42EP3, CDCP1, CDIN1, CDK5RAP2, CDKN1A, CDKN1C, CDSN, CDYL, CEACAM1, CEACAM5, CEACAM6, CEMIP, CEP290, CEP41, CHCHD7, CHD4, CHRNA9, CHST11, CIAO2A, CIRBP, CISD2, CKAP2L, CLASP1, CLASP2, CLDN1, CLDN11, CLDN18, CLDN3, CLDN4, CLEC18B, CLGN, CLIC3, CLIP1, CLIP4, CLMB, CLN8, CLTA, CLTC, CMC2, CNOT10, COCH, COL17A1, COL27A1, COL7A1, COMMD10, COPS7B, COX6C, COXFA4L3, CPM, CPPED1, CPQ, CRCT1, CREG2, CRYAB, CSDE1, CSNK1A1, CSNK1G3, CST6, CSTA, CSTB, CTSD, CTSV, CUL5, CWH43, CXCL1, CXCL14, CXCL17, CXCL8, CXXC5, CYB5A, CYP1A1, CYP1B1, CYP2E1, CYSRT1, DAPP1, DCBLD2, DCTN3, DCUN1D5, DDX10, DECR1, DEFB103A, DENR, DHRS12, DHRS9, DIDO1, DKK1, DMTF1, DNAJA4, DNAJB14, DNM2, DRD5, DSC2, DSC3, DSE, DSG1, DSG3, DSG4, DTNBP1, DUOX1, DUOXA1, DUSP14, DUSP4, DUSP5, DUSP7, DUSP8, DYNC1H1, DYNC1I1, DYNC1LI2, DYNLT2B, DYNLT3, ECM1, EDN1, EFNB1, EGFR, EHD2, EHF, EIF2B4, EIF3B, EIF3H, EIF5, ELF5, ELK3, ELL2, ELP2, ELP3, EMC6, EMP1, EMP3, ENOX2, EPHA2, EPN2, EPPK1, EPS15, EPS8L1, EPS8L2, ERC1, ERCC2, ERGIC1, ERRFI1, ESM1, ESPN, ETS1, EVI5, EVPL, EWSR1, EXOSC10, F3, FAM120AOS, FAM135A, FAM177A1, FAM24B, FAM25A, FAM3D, FANCA, FBLIM1, FBLL1, FBP1, FERMT1, FETUB, FEZ1, FGD6, FHL1, FHL2, FLNB, FLNC, FLRT3, FLT1, FOSL1, FOXQ1, FRMD3, FRMD4B, FSCN1, FST, FSTL3, FUT3, G0S2, GABARAP, GADD45A, GADD45B, GAL, GALNT6, GAR1, GARIN1B, GAST, GBP3, GCFC2, GCNT3, GDF15, GET1, GFPT1, GGPS1, GIGYF2, GJA5, GJB2, GJB3, GLIPR1, GNA15, GNAI2, GNB4, GNG4, GPN3, GPNMB, GPR15LG, GPR87, GPRC5A, GRN, GTF2F2, GUSB, H2AC6, H2BC4, H2BC8, H3Y1, H4C14, H4C8, HAS2, HBEGF, HDGFL3, HEPHL1, HES2, HLA-A, HM13, HMGA2, HMGN1, HMOX2, HNMT, HNRNPA2B1, HNRNPR, HOMER3, HOPX, HOXC9, HP1BP3, HRH1, HSPA4, HSPB1, HSPBAP1, HYAL1, ICE2, IER3, IER5, IFFO2, IFRD1, IGF2, IGF2BP3, IGFL1, IGSF3, IL1A, IL1B, IL1R2, IL1RN, IL20RB, IL32, IL33R, IL36RN, IL4R, IL6R, INHBA, INO80C, INPP1, INPP4B, INSIG1, IRF1, IRF6, IRS1, ITGA2, ITGA3, ITGA6, ITGB1, ITGB4, ITGB6, ITPR3, ITPRID2, ITPRIPL2, IVL, JAK1, JUNB, JUP, KALRN, KANK1, KANSL1, KCNK6, KDF1, KDM1B, KHDRBS3, KIF13A, KIZ, KL, KLC3, KLF14, KLF4, KLF6, KLF7, KLHL21, KLK10, KLK11, KLK7, KRIT1, KRT13, KRT14, KRT16, KRT17, KRT4, KRT5, KRT6A, KRT6B, KRT6C, KRT7, KRT78, KRT80, KRTAP19-1, KRTDAP, KXD1, LAMA3, LAMB3, LAMC2, LARP6, LARS1, LCE1C, LCE1E, LCE3D, LCE3E, LCLAT1, LCN2, LCP1, LDOC1, LGALS3, LGALS7B, LHFPL6, LIMA1, LIPH, LOX, LRAT, LRRC8A, LRRFIP1, LUC7L3, LURAP1L, LY6G6C, LY6K, LY96, LYLDT1, LYPD3, LYST, LZTS3, MAB21L4, MACF1, MAD1L1, MAFF, MAFK, MAGEA4, MAL, MALL, MAP1LC3B, MAP2, MAP2K2, MAP3K3, MAPK10, MAPK6, MAPRE2, MARCHF2, MARCO, MARS1, MBNL1, MBOAT2, MBP, MED7, MET, METRNL, METTL2B, MFAP5, MGLL, MGST1, MICAL2, MICOS13, MIDN, MISP, MKRN1, MLPH, MMP1, MMP10, MMP23B, MMP28, MOB4, MOSMO, MPRIP, MRE11, MRNIP, MRPL48, MSI2, MSRB3, MST1R, MTA3, MTMR2, MUC1, MUC15, MVP, MXD1, MYH14, MYL2, MYL9, MYO10, MYO1E, MYO5A, MYO6, MYOF, N4BP2L2, NAALADL2, NAB1, NACA, NAE1, NAGK, NASP, NAV2, NAV3, NBPF9, NCCRP1, NCF2, NCOA1, NCOR2, NDUFA12, NDUFS5, NDUFS7, NEDD4, NEDD4L, NEK6, NELFE, NEXN, NFE2L1, NFKBIZ, NFU1, NFXL1, NIPAL2, NIPAL4, NKPD1, NKX2-8, NMNAT2, NOG, NOP56, NPEPL1, NPM2, NQO1, NRBF2, NRDC, NRG1, NRIP1, NSRP1, NT5E, NUAK2, NUBP1, NUDCD1, NUP153, OCEL1, OGFR, OLAH, ONECUT3, OPN3, OPTN, OSBP2, OSBPL1A, OTUD1, OVOL1, P2RY2, P3H2, P4HA1, PAFAH1B1, PAIP1, PAM16, PAPPA2, PAQR5, PATJ, PCBP2, PCDH1, PCDH7, PDCD6IP, PDE4A, PDE9A, PDGFB, PDPK1, PDPN, PDXK, PERM1, PEX2, PHACTR3, PHF11, PHF20L1, PHLDA2, PHLDA3, PHLDB3, PHYH, PI3, PIEZO1, PIGP, PIK3AP1, PIM1, PINK1, PITPNB, PITPNC1, PJA2, PKP1, PLAGL1, PLAU, PLAUR, PLD4, PLEC, PLEK2, PLEKHA6, PLEKHG5, PLEKHN1, PLS3, PMEPA1, POPDC3, PPIG, PPL, PPP1R11, PPP1R13L, PPP1R15A, PPP1R18, PPP2R2A, PPP4R1, PPP6R3, PPWD1, PRDM1, PRKAA2, PRKACB, PRKAG2, PRKRIP1, PRNP, PRR15L, PRSS23, PRSS27, PRSS3, PSD4, PSMD1, PSORS1C1, PSORS1C2, PTGS2, PTHLH, PTPN2, PUS3, PXDC1, PXN, PYCR2, PYGB, QKI, RAB11FIP1, RAB27B, RAB31, RAB8A, RABGAP1L, RAC2, RAD51B, RAET1L, RALGPS2, RAP1GAP2, RAPH1, RASAL2, RASGEF1B, RBCK1, RBM24, RBM47, RDX, RELB, RELL1, REV3L, REXO2, RFC1, RFLNB, RGS12, RGS3, RHCG, RHOB, RHOC, RHOD, RILPL1, RIOK3, RNASE7, RND3, RNF128, RNF146, RNF166, RNF175, RNF182, RNF217, RNF223, RPE, RPL23A, RPL8, RPS19, RPS27, RRAD, RRAS, RSRC2, RTKN, RTN4, RTP3, RUNX3, S100A10, S100A11, S100A13, S100A14, S100A16, S100A2, S100A3, S100A9, S100P, SACK1A, SAMD4A, SAMD9, SAMD9L, SAP30BP, SAP30L, SAR1A, SASH1, SCEL, SDC2, SDC4, SDCBP2, SDHA, SDR39U1, SEC13, SEC14L2, SELENOS, SELENOT, SEMA3A, SEMA3B, SEMA4B, SEMA7A, SERF1A, SERPINB1, SERPINB10, SERPINB13, SERPINB2, SERPINB5, SERPINB7, SERPINB8, SERPINE1, SERPINE2, SERTAD2, SESN2, SET, SETD7, SFN, SFT2D2, SH2D2A, SH2D3A, SH3BGR, SH3BGRL2, SH3KBP1, SH3PXD2A, SIKE1, SKIL, SLAMF7, SLAMF9, SLC10A6, SLC20A2, SLC31A2, SLC33A1, SLC35A1, SLC39A10, SLC39A2, SLC3A2, SLC66A2, SLC6A15, SLC7A11, SLFN5, SLITRK6, SLMAP, SMAD2, SMARCA2, SMARCA4, SMIM20, SMIM22, SMOC1, SMOX, SMPD3, SMTN, SMYD3, SNAP23, SNX16, SNX19, SOWAHC, SPAG8, SPAG9, SPANXA1, SPANXA2, SPANXB1, SPANXC, SPANXD, SPATS2, SPHK1, SPINK1, SPINK5, SPINK7, SPIRE1, SPOUT1, SPRR1A, SPRR1B, SPRR2A, SPRR2B, SPRR2D, SPRR2E, SPRR2F, SPRR3, SPRR4, SPRR5, SPX, SQSTM1, SRGAP1, SRI, SRPX2, SRRM3, ST6GALNAC1, ST8SIA4, STAG2, STAT5A, STEAP1, STK10, STK24, STK26, STRN4, STX16, SUB1, SUCO, SUGCT, SUGP1, SUN3, SVBP, SYT7, TACSTD2, TAF13, TAF1D, TANC2, TATDN1, TAX1BP1, TBC1D5, TENT2, TES, TFRC, TGFA, TGFBI, TGM2, TGM3, THAP2, THBS1, THOC1, THOC5, THUMPD3, TICAM2, TIMP3, TIPARP, TJAP1, TLE3, TLE4, TLR2, TM2D2, TM4SF1, TM4SF19, TMBIM1, TMBIM4, TMC7, TMCC1, TMED4, TMEM126A, TMEM158, TMEM18, TMEM217, TMEM265, TMEM40, TMEM41B, TMEM45B, TMEM51, TMF1, TMPO, TMPRSS11A, TMPRSS11B, TMPRSS11D, TMPRSS11E, TMPRSS11F, TMPRSS2, TMPRSS4, TNFAIP3, TNFRSF12A, TNFSF18, TNRC6A, TNS4, TOP2A, TPM4, TPPP, TPRG1L, TPRKB, TRAF3, TRAF3IP3, TRIB1, TRIM16, TRIM27, TRIM39, TRIP10, TRIP12, TRIP4, TRNP1, TSPAN1, TTC9, TUBB, TUBB2A, TXNDC5, TXNRD1, UBA52, UBE2A, UBE2H, UBE2V1, UBE3D, UBE4A, UBFD1, UBL5, UCHL1, UHRF2, ULBP2, ULK2, ULK3, UNC5B, UPK3BL1, UPP1, UQCRH, UROS, USF2, USP43, USP53, UTP14C, VGLL1, VPS8, VRK2, VSIR, WARS1, WDR74, WFS1, XBP1, YTHDC2, YWHAZ, ZBED2, ZBED5, ZBTB4, ZFYVE1, ZKSCAN5, ZMAT5, ZNF114, ZNF185, ZNF322, ZNF420, ZNF706, ZNF750, ZNF846, ZNG1A, ZYX
Column: 41419_2024_7065_MOESM2_ESM.xlsx-S8-Unnamed_1

Genes (913): AASS, ABCA5, ABCC4, ABHD12, ABI2, ACACA, ACIN1, ACSS2, ACTB, ACTL6A, ADAM23, ADAMTS9, ADCY2, ADCY3, ADGRV1, ADSS1, AFMID, AGPAT3, AGPAT5, AHSA1, AIG1, AKAP1, AKIP1, AKR1C3, ALDOC, ALG10, ALKAL2, ANAPC13, ANKRD34B, ANKZF1, ANP32E, ANTXR1, AP2M1, APAF1, APEX1, API5, APOC1, APP, APTX, ARHGAP11A, ARHGAP24, ARHGEF19, ARHGEF26, ARID4B, ARID5B, ARL4C, ARMC1, ARRDC3, ASCL1, ASCL2, ASDURF, ASF1B, ASPH, ASPM, ASXL1, ATAD5, ATG4D, ATP1A1, ATP4A, ATP5PB, ATP6V0C, ATP6V0E2, ATRNL1, AURKA, AXIN2, B9D2, BBS4, BCL11A, BCL2L11, BCL2L12, BCL6, BCLAF1, BCS1L, BDH1, BEND5, BEND7, BFSP1, BIRC5, BLM, BLMH, BMP4, BORA, BRD4, BRI3BP, BRMS1L, BTBD10, BUB1, BUB1B, C12orf43, C12orf57, C12orf75, C1R, C2CD4A, C2CD4B, C6orf89, C9orf78, CACNA2D3, CACYBP, CADM1, CALM1, CALR, CAMK2G, CAPRIN1, CARD16, CASP6, CASP7, CAVIN2, CCAR1, CCDC136, CCDC150, CCDC152, CCDC18, CCDC25, CCDC28B, CCDC32, CCDC34, CCDC38, CCDC59, CCN4, CCNB1, CCNB2, CCND2, CCNE2, CCNH, CCNK, CCT3, CD164, CD83, CDC20, CDC42, CDC6, CDK1, CDK13, CDK7, CDKN1A, CDKN2C, CDKN3, CENPF, CENPH, CENPK, CENPM, CENPU, CENPV, CENPX, CEP112, CEP70, CEP95, CERS3, CERT1, CES1, CFAP44, CFL2, CHD6, CHEK1, CIAO2A, CIAPIN1, CILK1, CINP, CIRBP, CKAP2, CMC1, CNTRL, COCH, COL4A1, COL4A2, COL5A2, COLEC12, COPS7A, COX7C, CPOX, CPSF7, CPVL, CREM, CRMP1, CSDE1, CSGALNACT1, CSNK1G3, CTNNA1, CUTA, CUX1, CXCR4, CXXC1, CYB5R3, CYSLTR2, CYTH1, DAB1, DACH1, DAD1, DAPL1, DBF4, DBX2, DCK, DCTN3, DDHD2, DDX19A, DDX19B, DDX46, DDX5, DDX6, DEAF1, DEDD, DEK, DEPDC1, DEPDC1B, DEPTOR, DGKD, DHCR24, DHCR7, DHFR, DIPK1C, DIPK2A, DLGAP5, DMAC2L, DMRT2, DNAJC8, DNMT1, DPY19L1, DPY30, DPYSL2, DRC9, DTNB, DTNBP1, DTX4, DUOX1, DYNC1LI2, DZIP1, EARS2, ECE1, ECI2, EIF2S1, EIF4A2, EIF4E2, EIF4H, EIF5A2, ELAPOR1, ELOVL6, EME1, EML1, ENC1, ENO1, ENO2, ENOSF1, ENSA, ENY2, EPB41, EPB41L2, EPHA7, EPHB4, EPHB6, ERG, ETV1, EVI5, EXOC5, EXOSC7, EZH1, EZH2, F12, FADS2, FAM107B, FAM111B, FAM13B, FAM204A, FAM216A, FAM3A, FAM3C, FANCA, FANCB, FARP1, FASN, FBL, FBXO21, FBXO9, FBXW7, FDFT1, FEN1, FGF13, FGFR1, FGFR2, FHIT, FHL1, FIBP, FKBP15, FKBP3, FLAD1, FNIP1, FREM2, FRMD6, FSTL4, FUS, FXR1, FYB2, G2E3, GABARAPL1, GAK, GANAB, GAPDH, GAR1, GBP6, GGCT, GGH, GIGYF2, GINS2, GMNN, GPI, GPR160, GPRC5B, GPX1, GRHL1, GRHL2, GSDMD, GSE1, GSTA1, GSTA2, GSTA4, GTF2E2, GTF2H2, GTF2H3, GTSE1, H1-2, H1-3, H1-4, H1-5, H2AC13, H2AC16, H2AC20, H2AC21, H2AC4, H2BC10, H2BC17, H2BC4, H2BC5, H3C12, H4C2, H4C3, HARS1, HAS3, HAUS7, HAUS8, HAX1, HCFC1R1, HDAC2, HDAC6, HDAC9, HDGFL2, HDGFL3, HDHD2, HELLS, HEY2, HILPDA, HINT2, HJURP, HLA-DMA, HLA-DRA, HMG20B, HMGB1, HMGB2, HMGB3, HMGCS1, HMGN2, HMGN3, HMGN5, HMMR, HNRNPA2B1, HNRNPAB, HNRNPC, HNRNPD, HNRNPDL, HNRNPF, HNRNPH1, HNRNPK, HNRNPM, HNRNPR, HSD17B12, HSD17B3, HSP90AB1, HSP90B1, HSPA8, HYOU1, ID3, IDH3A, IFT74, IFTAP, IGFBP2, IGFBP3, IL7R, INHBB, INIP, INSIG1, INTS12, IP6K2, IPPK, IRAK4, ISCA1, ISY1, ITGA6, ITGB3BP, ITM2B, IVNS1ABP, JAKMIP2, KCNH8, KCNJ15, KDM3A, KIAA1217, KIAA1586, KIF11, KIF15, KIF18A, KIF18B, KIF22, KIF2A, KIF2C, KIF4A, KIFC1, KNL1, KNOP1, KRT15, KRT6A, KRT8, LAMA1, LAMTOR4, LARS1, LBR, LDAF1, LDAH, LEF1, LETMD1, LIN54, LMNB1, LPCAT2, LRATD1, LRP8, LRRC49, LTBP1, LUC7L, LUC7L3, LYPD5, LYPD6, LYPD6B, LYRM7, MACO1, MACROH2A2, MAF, MAGEA4, MAGOHB, MAML2, MAP2K6, MAP3K4, MAP7, MARCHF3, MBNL3, MCF2, MCM10, MCM3, MCRS1, MCUB, MDK, MDM2, ME2, MED12L, MED15, MED28, MEIOC, METTL22, METTL9, MFGE8, MFSD2A, MGST1, MICU1, MIMS2, MIX23, MKI67, MLH1, MMAB, MND1, MNS1, MOBP, MORF4L1, MPG, MPI, MPP2, MPPED1, MRPL27, MRPS6, MRPS7, MSANTD3, MSH2, MT1G, MT1X, MTAP, MTCL1, MTERF1, MTERF2, MTMR2, MTREX, MTX1, MVD, MYB, MYBL1, MYL6B, MYLIP, MYO6, NAA38, NAA50, NAE1, NASP, NCALD, NCAM1, NCAPG, NCAPH, NDFIP2, NDUFA12, NDUFB7, NDUFV2, NEDD4L, NEFM, NELFE, NELL1, NFE2L1, NFE2L2, NFIB, NFIC, NFXL1, NFYC, NID1, NIFK, NIPSNAP2, NKRF, NONO, NOP2, NOP56, NOPCHAP1, NPNT, NPPC, NREP, NRP2, NRXN1, NRXN2, NSA2, NSD2, NSMCE2, NTRK2, NTS, NUDT1, NUDT11, NUDT4, NUDT8, NUF2, NUP214, NUP93, NUSAP1, NVL, OCIAD1, ORC3, OS9, OXCT1, OXGR1, P3R3URF-PIK3R3, P4HA1, PA2G4, PABPC1, PABPC4, PAK5, PAK6, PAPOLA, PARK7, PARL, PARP1, PARP11, PBK, PBX1, PCBP2, PCCB, PCDH19, PCLAF, PCMTD2, PCNA, PCSK9, PCYOX1L, PCYT1A, PCYT1B, PDAP1, PDHX, PDS5B, PDXDC1, PEG10, PEX1, PFDN5, PFKM, PGAP2, PGD, PHF19, PHF21A, PHPT1, PIGBOS1, PIH1D1, PIK3C3, PIK3R1, PIP5K1B, PITPNB, PKM, PLA2R1, PLAAT3, PLAC8, PLEKHA1, PLEKHA8, PLEKHG2, PLK1, PLOD2, PMS1, PNPT1, POFUT3, POGLUT1, POGLUT2, POLA1, POLE2, POLR2K, POT1, PPA2, PPARG, PPFIBP2, PPP1R3E, PPP2R2B, PPP2R5C, PPWD1, PRC1, PRDM1, PRELID2, PRKAR2B, PRKD1, PRPSAP2, PRR11, PRXL2A, PSIP1, PSMA3, PSMC3IP, PSMD13, PSME3IP1, PSPC1, PSRC1, PTCD3, PTHLH, PTMA, PTMS, PTPDC1, PTPN2, PTPRO, PTPRZ1, PTTG1, PUM2, PUS3, PXMP2, QRFPR, QRSL1, RAB20, RAB22A, RAB5A, RAB6B, RABGAP1L, RAD17, RAD23B, RAD51, RAD51AP1, RAD51C, RALB, RANBP1, RBBP7, RBM14, RBM23, RBM34, RDX, RECQL4, RELL1, RFX5, RGMB, RGS5, RIMKLA, RIOX2, RLIG1, RNASEH2B, RNASEH2C, RND2, RNF168, RNF214, RPA3, RPAIN, RPE, RPL17, RPL18, RPL21, RPL24, RPL27, RPL30, RPL37A, RPL39L, RPL6, RPLP0, RPS10-NUDT3, RPS7, RUMY1, RUMY2, SAAL1, SAP30, SAP30BP, SAT1, SCG2, SCIN, SCP2, SCPEP1, SCRN2, SDK2, SEC63, SELENOP, SEMA6A, SEPTIN9, SERF1A, SERTAD4, SFXN1, SFXN5, SGK1, SGO1, SH2D1A, SIGMAR1, SIRT5, SKA2, SKA3, SKAP2, SLC1A3, SLC24A1, SLC25A19, SLC26A2, SLC27A6, SLC30A3, SLC35F1, SLC38A2, SLC8A1, SLC9A9, SLCO4C1, SLFN11, SLIRP, SLTM, SLU7, SMAD1, SMAD2, SMARCA2, SMARCC1, SMC2, SMC4, SMN2, SMYD3, SNRNP25, SNRPD1, SNTG1, SNX1, SNX31, SNX4, SOAT1, SORCS3, SOX2, SOX4, SOX5, SOX6, SP110, SP5, SPAG5, SPARCL1, SPAST, SPATA6, SPC24, SPDL1, SPECC1L, SPEF2, SPOCK1, SQLE, SRGAP3, SRRT, SRSF3, SSBP1, SSBP2, SSR1, STAG2, STARD4, STAU2, STK11, STK38L, STMN1, STRN3, STXBP6, SUGP1, SV2A, TAF15, TALDO1, TAP2, TATDN1, TBCA, TCEA3, TCEAL4, TCF12, TCF3, TCF4, TDRP, TEDC2, TENM2, TERF2, TEX13D, TEX2, TEX9, TFDP2, TFRC, TGOLN2, THOC7, THRA, TIAL1, TIMM13, TJAP1, TLE4, TM9SF3, TMA16, TMBIM6, TMEM117, TMEM126A, TMEM126B, TMEM150C, TMEM178A, TMEM185A, TMEM208, TMEM237, TMSB15A, TNFRSF19, TNFSF10, TNPO3, TOMM5, TOP2A, TOPORS, TPD52, TPM1, TRIB2, TRIM2, TRIM25, TRIM26, TRIM37, TRPM7, TRRAP, TSBP1, TSFM, TSLIG3A, TSN, TTC14, TTK, TUBA1A, TUBB2B, TUBE1, TUBGCP5, TXNDC9, TXNL4B, TYMS, UBA2, UBAP2L, UBB, UBC, UBE3D, UBFD1, UBL5, UBR4, UBR7, UBTF, UBXN2A, UCHL5, UGP2, UGT1A1, UGT1A10, UGT1A6, ULK3, UNKL, UQCC2, UQCRC1, UROS, USE1, USP15, USP34, USP48, VCAN, VGLL4, VRK1, WAC, WDR72, WDR74, WDR76, WDR83OS, WIPF3, WWOX, XPO1, XRN1, YAF2, YIPF2, ZBED11, ZBED5, ZBTB35, ZDHHC20, ZFP62, ZMYM3, ZNF148, ZNF260, ZNF322, ZNF33A, ZNF423, ZNF440, ZNF544, ZNF644, ZNF695, ZNF704, ZNF772, ZNF83, ZRANB2
Column: 41419_2024_7065_MOESM2_ESM.xlsx-S9-Unnamed_1

Genes (453): AAAS, AAK1, ABLIM2, ACAT1, ADSS1, AFAP1, AHCTF1, ALCAM, ALOX5AP, ANKRD1, ANKZF1, AP1S2, AP2A2, APOL1, APOOL, ARHGAP21, ARHGEF18, ASPSCR1, ATF3, ATP11C, ATP5MJ, ATP6V1E1, ATP6V1H, AURKA, AXL, B9D1, BACH1, BATF3, BCAP31, BCL2L11, BCOR, BEX1, BEX2, BIRC5, BIRC6, BKGD, BMP4, BPTF, BRD4, BTF3, C11orf58, C12orf57, C1orf122, CAMK2G, CARD16, CASC3, CBX5, CCDC150, CCDC25, CCDC30, CCDC69, CCDC80, CCND1, CCNDBP1, CCSER2, CD177, CDA, CDC25B, CDC25C, CDC34, CDC42BPA, CDC42EP1, CDCA7L, CDH4, CDK19, CDV3, CEP57, CERT1, CFAP97, CHMP2A, CHMP2B, CHPF, CIAO2A, CIRBP, CLASP1, CLGN, CLNS1A, COPB1, COPS3, COQ4, CPA3, CPAP, CPT1C, CRACDL, CRIP1, CRIP2, CRLF1, CROT, CSNK1G3, CT45A2, CTNNBIP1, CTSL, CUL4A, CUTA, CXCR5, CYP21A2, DAD1, DCAF6, DCTN3, DDX19A, DDX60, DEFB103A, DGCR6L, DHDDS, DHX8, DIXDC1, DKK3, DMKN, DNAJB6, DNAJC21, DRD5, DSE, DSN1, DST, DYNC1LI1, DYNC2H1, DYNLL1, ECE1, ECHDC1, EHBP1, EIF2B5, EIF2D, EIF4EBP3, ELOC, ELP3, ENOSF1, EPB41L4B, EPS8L2, ERC1, EXOC1, EXPH5, FAM107B, FAM234A, FAM3A, FAM86B1, FBRS, FGF1, FGFR1, FGGY, FIBP, FKBP9, FLII, FOXE1, FXR1, FZD2, GADD45A, GALNT15, GARRE1, GAS6, GBX2, GGCX, GIGYF2, GIT1, GMPPA, GON4L, GPALPP1, GPATCH11, GSG1, GSTCD, GTF2H2C, GTF2H3, GZF1, H1-10, H2BC15, HHAT, HIVEP1, HMGA1, HMGB1, HMOX2, HNRNPK, HNRNPM, HNRNPR, HOOK2, HOXC6, HRK, HSF1, HSP90B1, HTRA1, HTRA2, IFIT2, IFT20, IFT38, IFTAP, IGHMBP2, IL6, ILRUN, INTS13, IQCE, IQGAP1, JKAMP, KANK4, KAT8, KIF6, KLF16, KLHL2, KMO, KRT17, KRT34, KRT80, KRT81, LCN2, LDAF1, LEPR, LIMS2, LTO1, LYAR, LYPLAL1, LYRM4, MACROD1, MAD1L1, MAF1, MAGEA4, MAP7D3, MARCHF6, MARCHF7, MARCO, MBIP, MDM4, MED17, METTL14, METTL26, MFAP5, MFN1, MFN2, MFSD12, MGA, MGST1, MIA2, MMP23B, MOK, MRPS18B, MRPS7, MSANTD3, MSL1, MTMR12, MTREX, MTUS1, MX1, MYBL1, MYCBP2, NASP, NDEL1, NDUFC1, NEBL, NEXN, NFU1, NHP2, NIBAN1, NIFK, NLN, NLRP10, NOL11, NPEPL1, NR2F2, NSRP1, NTM, NUAK1, NUP214, NUP58, NUSAP1, ODF2, OGFOD1, OLR1, OSER1, PALB2, PAQR5, PBRM1, PCK2, PDCD5, PDK2, PDXDC1, PEA15, PEX10, PGLS, PIEZO1, PIGT, PIP5KL1, PLEKHJ1, PLSCR3, PLSCR4, PLXND1, PMEPA1, PMF1, POLR2H, POLR2J3, PPCS, PPP1R26, PRAG1, PRMT2, PRPF31, PRR4, PRR5L, PRSS8, PRX, PSG5, PSMA6, PSMD13, PSME3, PSME3IP1, PSORS1C1, PTP4A3, PTPRA, PUM1, QSOX1, RAB10, RAB5IF, RARA, RBBP5, RBM39, RBM6, RECQL, RER1, RETREG1, RGS5, RHOBTB1, RMP64, RNF10, RNF135, RNF181, RNH1, RNMT, RPAP3, RPL10, RPL10A, RPL13, RPL18, RPL37A, RPL4, RPL8, RPLP0, RPLP1, RPP25, RPS10-NUDT3, RPS11, RPS13, RPS21, RPS27, RPS8, RPUSD1, RSRC2, S100A16, SCAF11, SCAF8, SCAND1, SDAD1, SEC31A, SEH1L, SEPTIN7, SERPINE1, SERTAD4, SF3B2, SGK1, SGK3, SH3BGR, SHARPIN, SKIL, SLC15A3, SLC1A3, SLC20A1, SLC25A27, SLC2A3, SLC38A1, SLC39A3, SLC39A8, SLC3A2, SLC41A3, SLC7A8, SLC9D1, SMARCC2, SP110, SP140, SPEGNB, SPG21, SPRR2D, SRGAP2, SRGAP2B, SSR1, ST3GAL6, STAG1, STAG2, STK24, STK38L, STRADB, SUN3, SVIL, SZRD1, TAF1D, TAGLN, TATDN1, TCEA2, TCEAL1, TDG, TEX2, TFDP2, THAP11, TIMM8B, TLCD3A, TMEM115, TMEM139, TMEM219, TMEM259, TMPO, TMPRSS3, TPM1, TPM4, TPRA1, TPT1, TRIM4, TRIP10, TRMT112, TRNP1, TRPC6, TSPAN17, TSPYL2, TTLL1, TTLL6, TVP23C, TXNRD2, U2AF1, UQCC2, UQCRQ, URI1, USE1, USO1, USP39, UVRAG, VBP1, VEGFA, VPS28, VPS4A, VPS53, WARS1, WBP11, WBP2, WDR18, WDR83, WSB1, XBP1, YIPF2, ZBED11, ZCCHC7, ZCWPW1, ZDHHC20, ZEB2, ZNF12, ZNF35, ZNF362, ZNF544, ZNF638, ZNF706, ZNF74, ZNHIT2, ZSWIM7
Column: 41419_2024_7065_MOESM2_ESM.xlsx-S10-Unnamed_1

Genes (659): AATF, ABCA5, ABCA6, ABCB7, ABCC2, ABCG2, ACBD5, ACSL4, ACSL5, ADAMTS9, ADD3, ADK, AHI1, AIM2, AIMP2, AKR1C1, AKR1C2, ALDH1A1, ALMS1, ANAPC13, ANKHD1, ANXA1, ANXA5, AP2B1, AP3D1, APIP, APLP2, APOC1, APOE, AQP9, AREG, ARHGAP26, ARHGAP42, ARIH2, ARL6IP1, ARPP19, ARSJ, ASXL1, ATF3, ATM, ATP5F1E, ATP5MJ, AZI2, BAG5, BAIAP2L1, BBOX1, BCAP29, BCAR3, BCR, BDKRB2, BIRC2, BIRC5, BLTP3B, BPNT1, BRCC3, BROX, BTF3, BZW2, C17orf58, C17orf75, C1QB, C1QBP, C1QTNF1, C3AR1, C4orf36, CALM2, CAMK2D, CAMTA1, CAPRIN1, CASP4, CASP8, CAST, CAVIN3, CBFB, CCDC102B, CCDC144A, CCDC152, CCDC25, CCDC77, CCDC88A, CCL5, CCNB2, CCNC, CCNK, CCNL1, CCNL2, CCT3, CD36, CDC16, CDC27, CDC42, CDC42BPA, CDC73, CDH1, CEMIP2, CENPH, CEP170, CEP57L1, CEP63, CEP70, CEP95, CFAP36, CFH, CH25H, CHD2, CHD4, CHMP2B, CHN1, CIAO2A, CIRBP, CIRSR, CLASP1, CLCN4, CLK1, CLNS1A, CLPB, CLPTM1L, CLSPN, COA5, COA8, COL17A1, COL1A1, COL3A1, COL4A1, COL4A2, COL6A2, COL6A3, COLEC12, COPZ1, CP, CPD, CPNE3, CPQ, CRBN, CRLF3, CSDE1, CSNK1G3, CSTF3, CTCF, CTH, CTNND1, CUL5, CUX1, CXCL1, CXCL10, CXCL11, CXCL3, CXCL8, CXXC1, CYCS, CYFIP2, CYP20A1, CYP4X1, CYREN, DAXX, DCBLD2, DCN, DCUN1D4, DDIT4L, DDX41, DDX5, DENND1A, DEPDC1, DERL1, DHCR7, DHFR2, DHRS9, DIS3, DLG1, DMAC2L, DNMT3A, DONSON, DPF1, DPP4, DPYSL3, DRAP1, DST, DUSP6, ECHDC1, ECPAS, EEF1B2, EHF, EIF2A, EIF4G2, EIF4H, ELOC, EML6, ENO1, ENOX2, EPB41, EPGN, EPHA1, EPS8, EPSTI1, ERBIN, ERCC3, EREG, ERI2, EVI2A, EXOSC10, EXOSC2, EXTL2, FABP4, FABP5, FAM20A, FAM234A, FAM32A, FAM91A1, FBH1, FFAR2, FGFBP1, FGFR1OP2, FILIP1L, FKBP1A, FKTN, FN1, FNBP1, FNDC3A, FNTA, FOXA2, FPGT, FRRS1, FST, FXR1, FXYD3, FYB1, GBP1, GBP2, GBP3, GBP4, GCSH, GGCT, GIGYF2, GJB2, GLIPR1, GMNN, GNAI2, GOSR2, GPALPP1, GPBP1, GPNMB, GTSF1, GUCY1A1, H1-5, H2BC7, HADH, HBEGF, HELLS, HIF1A, HLA-F, HMG20B, HMGCS1, HMGN1, HMGN3, HNMT, HNRNPD, HNRNPH1, HPS3, HSD17B7, HTATIP2, HYPK, IDI1, IFI27, IFI30, IFI44, IFT172, IFT25, IKZF4, IL1B, IL1R1, IL1R2, IL6, IMMP1L, INTS12, INTS4, IQGAP1, IRAK3, IREB2, IST1, ISY1, ITFG1, ITGA2, ITGB3BP, ITGB8, ITPR2, JAK1, KCNAB2, KHDRBS1, KIAA0408, KIDINS220, KIF1C, KIFBP, KIZ, KLHL4, KLRC3, KXD1, KYNU, LAMA2, LAMA4, LAMC1, LAP3, LARS1, LAYN, LBR, LGALS1, LGALS8, LHCGR, LHX1, LMBR1L, LMO7, LPAR4, LRG1, LYN, LZIC, MALL, MAP1B, MAP4K4, MBIP, MCEE, MCM3, MCU, MED21, METTL2B, MFSD1, MIEF1, MKNK1, MME, MNS1, MORF4L2, MOSPD1, MPDZ, MPZL1, MR1, MRPS28, MRPS31, MSANTD3, MSANTD4, MSH5, MSL1, MTDH, MTERF2, MTERF4, MTHFD1L, MTUS1, MUS81, MX1, MYH10, MYL12A, MYO1C, N4BP2L2, NAA15, NACA, NAF1, NAP1L1, NAP1L4, NBPF9, NCBP2, NDUFA12, NDUFB7, NDUFV2, NEIL1, NELFE, NFE2L1, NFE2L3, NID1, NOTCH2, NQO1, NSL1, NUCB2, NUDT9, NUP54, OCIAD1, OLFML2B, OS9, OXR1, P2RY2, P4HB, PABPC1, PACSIN2, PAFAH1B1, PAIP1, PALB2, PAPOLA, PARG, PARK7, PARN, PBRM1, PBX1, PCBP2, PCCA, PCCB, PCDH18, PCDH7, PCID2, PCM1, PCNP, PCSK1N, PCSK7, PDE7B, PDHB, PDXK, PECAM1, PELI1, PEX10, PF4V1, PHF14, PHLDB2, PKM, PLIN5, PLK2, PMF1, PNISR, PNN, POLR2J3, PPA1, PPA2, PPP1R12A, PPP3CA, PPP4R3A, PPT1, PRCC, PREX1, PRKACB, PRMT7, PRNP, PRR13, PSG2, PSMA6, PSMD13, PTGS1, PTGS2, PTHLH, PTK2, PTPDC1, PTPRK, PTX3, PXK, PXMP4, R3HCC1L, R3HDM1, RAB11A, RABEP1, RAD18, RAF1, RANBP1, RAPH1, RASSF6, RBBP8, RBM23, RBM26, RBM28, RBM39, RBM41, RCN1, RCOR3, RER1, RERE, RFX1, RGS12, RHOBTB2, RLIG1, RNASEH2B, RNASEH2C, RND3, RNF19A, RNF41, RO60, RPAP2, RPL3, RPL31, RPL37, RPS2, RPS7, RRM1, RRM2, RSAD2, RSL1D1, RSRC2, RUFY1, S100A2, S100A8, S100A9, S1PR3, SACK1A, SAMD13, SAT1, SCARA5, SCARB2, SCD5, SCG2, SDCBP, SDHD, SEC14L2, SECISBP2L, SELENOP, SEMA3A, SENP1, SEPTIN2, SERGEF, SERPINE2, SETD2, SETD4, SFT2D2, SFXN1, SH2D4A, SH3GLB1, SHFL, SIL1, SKP1, SLC12A8, SLC25A17, SLC2A6, SLC38A8, SLC3A2, SLC9B2, SMARCA2, SMARCB1, SMARCC1, SNRPA1, SNW1, SOD2, SOX7, SP3, SPARC, SPART, SPATS2, SPG11, SPN, SPOP, SPP1, SPTLC3, SRRM2, SRRT, SRSF2, SRSF5, SS18, SSB, ST13, ST3GAL1, ST3GAL6, STAMBP, STARD4, STARD7, STAT1, STAT6, STC1, STEAP1, STEAP4, STX3, SWAP70, SYNPO2, TACC3, TAF7, TAF9, TARDBP, TATDN1, TBC1D5, TBK1, TBXAS1, TCF12, TCTN3, TDO2, TEAD1, TEX9, TFPI, TFPI2, TFRC, TGFBI, THOC1, THOC2, THRA, TMA16, TMEM126A, TMEM183A, TMEM40, TMOD1, TMTC1, TNFAIP3, TNFAIP6, TNFRSF11B, TNFSF10, TNIP1, TNIP3, TOGARAM1, TPBG, TPD52, TPM1, TPM3, TPM4, TPR, TPRKB, TRAFD1, TRAPPC3, TRIM22, TRIM7, TRIM73, TRIP13, TRMT10C, TRPS1, TSLIG1, TSTD2, TTC1, TTC3, TVP23B, TXLNG, TXN2, TXNL4B, UBA3, UBA52, UBC, UBE2D3, UBE2K, UBE2V1, UBE4B, UBR3, UCHL5, UIMC1, UMPS, USP10, USP3, USP33, USP39, VCAM1, VGLL4, VPS26A, WAC, WARS1, WASHC2C, WDR55, WNT4, WNT5A, XRCC6, YTHDF3, ZBTB35, ZC3H18, ZCCHC10, ZDHHC20, ZDHHC6, ZEB2, ZFAND6, ZMYND8, ZNF112, ZNF207, ZNF24, ZNF275, ZNF28, ZNF320, ZNF322, ZNF418, ZNF468, ZNF557, ZNF561, ZNF576, ZNF706, ZNF814, ZNF883, ZSCAN31, ZYX, ZZZ3
Column: 41419_2024_7065_MOESM2_ESM.xlsx-S11-Unnamed_1

Paper: PMC11446932
